Gene lists read by software from the paper's tables and supplementary files (Rummagene). Names were converted to human gene symbols, whatever the organism studied; row order is not kept.

Genes (9): RGS10, RGS1, RGS2, RGS16, RGS4, RGS5, RGS13, RGS8, RGS3
Column: v1.xml-Table_I-Gene

Paper: PMC2693264
